Paper: PMC7226486
Gene lists read by software from the paper's tables and supplementary files (Rummagene). Names were converted to human gene symbols, whatever the organism studied; row order is not kept.

Column: cancers-12-00841.nxml--Gene_SYMBOL
Caption: as top upregulated genes in tissues with ALI compared to those without (Figure 1a, **Table A1**)  Top 90 genes differentially expressed between ALI-Yes and ALI-No identified by Limma topTable functionGRHL3LRRC73FBXO2CYB561A3ITGA2IQCEZNF114PRODHME1NBPF3ASB4LYRM1CYP4F22XYLT2KLC4CGB5EVA1AMDFICPRKCHSLC2A6EFHBEPHB2FREM1MFSD6GUCA2BZBTB18NELFBLYNABHD12TMEM63C
Genes (29): ACSF2 APCDD1L AUH CAMK2N1 CCDC30 CHST15 CYP24A1 DDR1 FSTL3 GPAT3 GPRC5D GRINA ITGB4 KLK14 LDHD MMP1 NELL2 NOS3 ODAPH PRRC2A REPS2 RRAS SEMA3G SERPINE1 SORCS2 TGFBI TINAGL1 ZDHHC21 ZNF704

Column: cancers-12-00841.nxml--Gene_Symbol
Genes (30): AAMDC BMP8B CCM2 CDCA7L CHST3 COL4A6 DLL1 FOXC2 GLB1 GLTP GPR107 HECTD1 HPSE ITGA3 MCOLN3 MCRIP1 MMP3 NCS1 PDPN PPP2R2B PTGER1 RTN4RL2 SLC16A9 SLC43A2 SPECC1 SYK TMPRSS7 TNK1 TRIM56 UPK1A

Column: cancers-12-00841.nxml--Gene_Symbol_1
Genes (30): ABHD12 ASB4 CGB5 CYB561A3 CYP4F22 EFHB EPHB2 EVA1A FBXO2 FREM1 GRHL3 GUCA2B IQCE ITGA2 KLC4 LRRC73 LYN LYRM1 MDFIC ME1 MFSD6 NBPF3 NELFB PRKCH PRODH SLC2A6 TMEM63C XYLT2 ZBTB18 ZNF114
